Paper: PMC10997908
Gene lists read by software from the paper's tables and supplementary files (Rummagene). Names were converted to human gene symbols, whatever the organism studied; row order is not kept.

Column: BLOOD_BLD-2023-021815-mmc1.pdf-5-CREM
Genes (5): NFE2L2, IRF1, JUND, FOSL2, JUNB

Column: BLOOD_BLD-2023-021815-mmc1.pdf-5-FOSL2
Genes (6): BCL3, RELB, CREM, JUND, NFE2L2, MAFF

Column: BLOOD_BLD-2023-021815-mmc1.pdf-6-RELB
Genes (11): NFKB1, CHD2, IRF9, GTF2B, TCF7L2, NFIL3, FOSB, EGR3, IKZF1, POLR2A, FOXP1

Column: BLOOD_BLD-2023-021815-mmc1.pdf-6-FOXP1
Genes (14): IRF7, STAT1, ETV7, IRF9, GTF2B, NFKB1, KLF6, FOXP3, CHD2, IRF5, ETS1, JUN, STAT3, UBTF

Column: BLOOD_BLD-2023-021815-mmc1.pdf-7-FOXO3
Genes (5): LEF1, SIN3A, KLF8, KLF2, HOXA5

Column: BLOOD_BLD-2023-021815-mmc1.pdf-10-RARB
Genes (9): TFDP1, KLF4, IRF5, TAF1, MYC, SP2, RFX4, TAL1, UBTF

Column: BLOOD_BLD-2023-021815-mmc1.pdf-10-FOXP2
Genes (9): TBX1, ZNF143, NRF1, HOXB2, SRF, KLF11, RB1, NFE2, TFDP1

Column: BLOOD_BLD-2023-021815-mmc1.pdf-13-KLF6
Genes (15): PDCD1, CTLA4, PIM1, REL, GZMH, CCL4, JUN, FGFBP2, GZMK, NKG7, GZMB, CCL5, TIGIT, GNLY, DUSP2

Column: BLOOD_BLD-2023-021815-mmc1.pdf-14-GZMK
Genes (50): PABPC1, PIK3R1, CST7, TTC38, LTB, ZEB2, HINT1, DUSP2, AOAH, CLIC3, KIF19, VIM, KLRG1, ZFP36L2, NKG7, CD74, TCF7, ASCL2, RPL13, FGR, CCL4, PRF1, GZMH, RCAN3, LAIR2, FGFBP2, ABHD17A, KLRD1, FTH1, C1orf21, COTL1, S1PR5, CCL5, LEPROTL1, USP28, PRSS23, EFHD2, PLEK, GNLY, SOCS3, CX3CR1, ITGB2, FCGR3A, SPON2, CXCR4, TBX21, MCUB, SSBP3, CEP78, GK5

Column: BLOOD_BLD-2023-021815-mmc2.xlsx-SupplTable5-Unnamed_1
Genes (281): ATF3, RHOXF1, ZNF143, XBP1, ESRRA, MYBL2, EZH2, KLF9, PPARG, ETV6, CEBPD, E2F2, HDAC2, PAX8, ZBTB7B, ZNF281, NFE2L3, EGR3, RUNX3, KLF13, TCF7L2, ELK1, HES7, HOXA6, ZNF274, ONECUT3, GATA2, PAX5, GLIS2, RORC, BMAL2, RARA, NFIL3, BACH1, MAZ, SIX5, STAT2, TF, NFYC, ESR2, RORA, RXRB, YY2, HSF1, POU6F1, SREBF1, IKZF1, ZFP42, PRDM13, DDIT3, ZNF23, TFE3, NR1D1, BRCA1, POU2F1, RARB, POU3F1, TFAP2A, IRF1, FOS, ELF1, KLF8, POLE3, ZNF362, CREB5, HESX1, RARG, NELFE, TFDP1, CTCF, NEUROD1, RCOR1, MAF, ASCL1, MEF2B, CREM, POLR3G, YY1, HOXA4, MEIS1, RELA, NR2C2, IRF3, CEBPA, HES4, EGR1, KLF1, ASCL2, RFX4, GTF2F1, PRDM16, NFYB, ELK3, ZMIZ1, ETV3, FOXP4, HEY1, IRF7, TRPS1, ZBTB17, FOSL1, GTF2B, REL, ZNF597, XRCC4, ZNF16, NFE2, SP2, TP53, LHX4, SAP30, IRF9, GABPA, IRF5, TEAD4, ATF2, HOXA9, ETV1, RELB, TCF7, SIN3A, MAFA, NFYA, SPI1, ZEB1, THRB, CEBPB, SPIB, JUNB, IRF4, HOXB2, CREB3L2, TBX1, FOXP1, CLOCK, GCM1, THAP1, RBBP5, FOXP3, EP300, PBX3, EGR2, MSX1, BCL11A, PHF8, SP1, RAD21, SOX11, TAF1, POU5F1B, MLXIPL, FOSB, E2F6, KAT2A, ELF2, E2F1, REST, SP3, THRA, TEF, MAFF, NFKB1, NFKB2, ETV2, RUNX2, HOXB5, SOX5, BCL3, SRF, E2F3, TBX19, STAT1, ARNT2, ETV5, CREB3L1, SOX13, SMARCC2, IRF2, ELK4, MYC, ARID3A, KLF12, KDM5A, UBTF, NFE2L2, ZNF425, FOXP2, TAL1, NRF1, MAFG, E4F1, NFIB, E2F4, ZNF205, KLF17, TBX21, BCLAF1, STAT3, HSF4, NR5A2, FOXG1, KLF2, CUX1, FOSL2, JDP2, HIF1A, MAX, CEBPE, PAX6, KLF6, RB1, ZBTB33, E2F7, HOXA10, GATA1, PML, IRF8, CHD2, FOXJ2, EOMES, SP4, JUN, RFX2, BRF1, RXRA, MYCN, KLF4, ETS2, NR2C1, POLE4, HOXA5, CEBPG, HOXA7, SMARCA4, CREB3, JUND, MECOM, MAFB, ZFHX2, SREBF2, MIXL1, HCFC1, GRHL1, OSR2, FOXO3, FOXC1, ZNF76, TAF7, CTCFL, LEF1, POLR2A, HDAC1, ETS1, KLF11, BDP1, HNF4A, TFEB, SMARCB1, MXI1, MEF2D, FLI1, ZBTB14, ZNF607, NFATC2, EBF1, GTF2IRD1, HES6, KLF3, ERF, PRDM1, WT1, MYB, TFAP4, SNAI1, NR2F6, ETV7, SOX8, E2F8, ELF4, USF1, ERG

Column: BLOOD_BLD-2023-021815-mmc2.xlsx-SupplTable6-Supplemental_Table_6_Differential_TF_activity_analysis
Genes (117): CEBPB, JDP2, MAFF, E2F8, NR1D1, TAL1, SP2, BCL3, E2F7, NFIL3, PML, TCF7L2, RBBP5, ELF2, IRF1, RB1, CTCF, SPIB, IRF8, HES6, FOXP1, EP300, GATA2, RARG, GTF2B, MAFB, FOSB, ZEB1, TFAP4, SPI1, FLI1, STAT3, BCL11A, ELK1, NELFE, NFKB2, BACH1, BRCA1, RORC, TCF7, RUNX3, NFYA, RARB, CD4, E2F1, ATF3, JUN, CHD2, MYBL2, HOXA5, SIN3A, KLF1, TBX21, ETV3, CREM, STAT2, EZH2, ELF4, STAT1, EOMES, ESRRA, NFE2, IRF9, PRDM1, FOS, MAF, RELB, IKZF1, CEBPD, TFDP1, SREBF2, PBX3, IRF4, NRF1, BCLAF1, POLR2A, MECOM, RUNX2, NFE2L2, JUNB, ELK4, EGR3, ELF1, KLF4, CTCFL, TAF1, TEF, KLF6, KDM5A, ETS1, NFKB1, FOXP2, IRF5, KLF8, GABPA, GATA1, IRF7, EGR1, YY1, RFX4, ASCL1, ELK3, SREBF1, E2F2, MYC, GTF2F1, E2F3, JUND, CEBPA, IRF3, IRF2, FOSL2, KLF2, RXRA, FOXP3, UBTF, REL

Column: BLOOD_BLD-2023-021815-mmc2.xlsx-SupplTable6-Unnamed_1
Genes (117): RXRA, ELK1, MAFF, CTCF, BACH1, EGR3, CTCFL, KLF2, IRF3, ETS1, TEF, STAT1, NFYA, PRDM1, FOS, JUN, RORC, TFAP4, UBTF, MAFB, EP300, RFX4, BCLAF1, IRF8, ELK4, NFKB2, IRF7, NR1D1, PBX3, FOSL2, IRF5, TCF7L2, RARB, CEBPD, ASCL1, E2F2, IRF9, MYBL2, FOSB, GTF2B, NELFE, ATF3, FLI1, RUNX3, MAF, GTF2F1, RELB, JDP2, POLR2A, NFIL3, RBBP5, IRF2, TAL1, NFE2, E2F8, MYC, CEBPA, SPIB, FOXP1, PML, SP2, NFE2L2, ETV3, GATA1, ELF4, HES6, KLF6, BCL11A, CREM, KDM5A, GABPA, IKZF1, SREBF2, TFDP1, ELK3, RUNX2, IRF4, GATA2, KLF4, ELF1, ELF2, IRF1, JUND, E2F7, TCF7, ZEB1, TBX21, RARG, SIN3A, NFKB1, E2F3, TF, CEBPB, EOMES, EGR1, REL, ESRRA, TAF1, STAT2, BCL3, EZH2, NRF1, E2F1, CHD2, HOXA5, MECOM, RB1, JUNB, SPI1, BRCA1, STAT3, KLF1, FOXP3, SREBF1, KLF8, FOXP2, YY1

Column: BLOOD_BLD-2023-021815-mmc2.xlsx-SupplTable6-Unnamed_9
Genes (122): RELB, EOMES, KLF4, EZH2, EGR3, REL, IRF9, NFKB2, NFYA, SREBF2, SPIB, CD8A, NFKB1, EP300, FOXP1, RAD21, CTCF, KDM5A, JUNB, NRF1, CTCFL, NR1D1, IRF3, FOSB, HOXB2, MYC, IRF1, STAT1, ZEB1, GTF2B, CHD2, KLF8, KLF11, SIN3A, KLF2, NFE2L2, SRF, SPI1, RFX4, MAX, XBP1, BCLAF1, E2F1, NFE2, CEBPB, MXI1, E2F8, TCF7, RB1, NFIL3, ETV7, TEF, TBX1, IRF7, CEBPA, FOXP3, FOS, GABPA, E2F2, CEBPD, STAT2, FOSL2, IKZF1, MAFF, IRF8, NR2C1, IRF2, NR2C2, ELK3, IRF5, CREM, PRDM1, BRCA1, PAX5, MAZ, JUN, RUNX2, FOXO3, HOXA5, HES6, TCF7L2, STAT3, GTF2F1, TFDP1, ELK4, ETV3, MAF, FLI1, RUNX3, BRF1, ELF4, ZNF143, ELF2, IRF4, HDAC2, JDP2, ETS1, GATA1, ELF1, MAFB, ZMIZ1, E2F3, POLR2A, JUND, ERF, FOXP2, TBX21, RORC, RXRA, KLF1, UBTF, RBBP5, YY1, KLF6, ASCL2, BCL3, PML, PBX3, NELFE, LEF1, ATF3, TAL1

Column: BLOOD_BLD-2023-021815-mmc2.xlsx-SupplTable6-Unnamed_10
Genes (122): ZEB1, RUNX2, MAX, IRF9, MXI1, SIN3A, IRF1, FOSB, PBX3, CREM, RELB, ZNF143, STAT3, NR1D1, NRF1, RBBP5, LEF1, HDAC2, STAT1, TCF7, BRCA1, JUNB, XBP1, MAZ, FOXP1, TAL1, JUND, TCF7L2, GTF2B, HOXA5, NFYA, ETV7, RORC, FOS, NELFE, ASCL2, FOXO3, NFE2, E2F2, PAX5, E2F1, IRF7, REL, IRF2, MYC, PRDM1, ELF2, GTF2F1, CEBPB, KLF2, YY1, ZMIZ1, ELK3, CTCF, TBX21, BCL3, SPI1, RFX4, IKZF1, TFDP1, EOMES, ELK4, POLR2A, NR2C2, EGR3, FOSL2, IRF5, MAF, MAFB, FLI1, UBTF, NFE2L2, EZH2, E2F8, GATA1, SPIB, NFKB1, FOXP3, KLF8, IRF4, KLF6, KLF4, SRF, TBX1, GABPA, IRF3, NFIL3, RXRA, IRF8, PML, TF, ELF4, EP300, BCLAF1, KLF1, FOXP2, STAT2, HOXB2, CEBPA, CTCFL, ATF3, ERF, KLF11, ELF1, RAD21, MAFF, NFKB2, CHD2, HES6, KDM5A, ETV3, RUNX3, SREBF2, NR2C1, RB1, E2F3, JUN, ETS1, CEBPD, BRF1, JDP2, TEF
